Paper: PMC12866036
Source: Rummagene, which extracts columns of genes from supplementary tables. Genes are given as human symbols even where the study used another organism, and not in the table's order.

Column: 12870_2025_8008_MOESM1_ESM.docx-0-Code
Genes (7): BAG6, C6orf47, CLIC1, GPANK1, MSH5, PRB3, WHR1
